Paper: PMC7940623 (part 2 of 2)
Gene lists read by software from the paper's tables and supplementary files (Rummagene). Names were converted to human gene symbols, whatever the organism studied; row order is not kept.

Column: 41467_2021_21725_MOESM11_ESM.xlsx-Extended_data_table_9_regulons-SOX10_extended
Caption: for example, the known fate determining regulons driven by SHOX2, RUNX1, and FOXP2 in mouse**9**  Supplementary Data 9
Genes (11): ADGRG6, ACSBG1, CMTM5, BCAN, GNG11, FADS2, ZFP36L1, JAG1, PDPN, TGFBR1, LAMA4

Column: 41467_2021_21725_MOESM11_ESM.xlsx-Extended_data_table_9_regulons-SOX2_extended
Caption: for example, the known fate determining regulons driven by SHOX2, RUNX1, and FOXP2 in mouse**9**  Supplementary Data 9
Genes (21): NKAIN4, TTYH1, CALD1, BCAN, ADAMTS5, CCND2, EGR2, ITGB8, SRPX, SPARC, ART3, IGFBP4, MBOAT2, ITPR3, JAG1, PLP1, ATP1A2, LRRTM1, EDNRB, SERPINE2, SOX2

Column: 41467_2021_21725_MOESM11_ESM.xlsx-Extended_data_table_9_regulons-STAT3_extended
Caption: for example, the known fate determining regulons driven by SHOX2, RUNX1, and FOXP2 in mouse**9**  Supplementary Data 9
Genes (28): GAS7, PPFIA1, SH3PXD2A, BAG6, BEND4, PTPN12, SLC45A3, TRIM25, TRPM3, ZNF827, N4BP1, SF3A1, DDX20, LARS2, ZNF775, SYNCRIP, DIDO1, SPECC1L, KDM5B, RAI2, EPB41L3, MAFK, IPO8, TTBK2, POLR2A, RASSF5, LRRC1, MYSM1

Column: 41467_2021_21725_MOESM11_ESM.xlsx-Extended_data_table_9_regulons-TBX3_extended
Caption: for example, the known fate determining regulons driven by SHOX2, RUNX1, and FOXP2 in mouse**9**  Supplementary Data 9
Genes (15): LGI2, KCNQ3, TBX2, GABRA1, FIGN, RXRA, BCL9, EPB41L4B, TMEM72, SLC6A19, PBX3, ABTB2, NR4A2, MYH14, NTRK2

Column: 41467_2021_21725_MOESM11_ESM.xlsx-Extended_data_table_9_regulons-USF2_extended
Caption: for example, the known fate determining regulons driven by SHOX2, RUNX1, and FOXP2 in mouse**9**  Supplementary Data 9
Genes (23): MAST3, RNF26, PPP1R18, PIAS3, PHRF1, SFMBT1, SLC35F6, MXI1, NXPH3, ADAMTS2, HECA, NATD1, LMLN, HCN3, IRAK1, TRIM33, ARHGAP22, FBXL14, PUS10, FANCC, FBRSL1, USF2, ZNF48

Column: 41467_2021_21725_MOESM11_ESM.xlsx-Extended_data_table_9_regulons-ZBTB7A_extended
Caption: for example, the known fate determining regulons driven by SHOX2, RUNX1, and FOXP2 in mouse**9**  Supplementary Data 9
Genes (9): GTPBP10, CDYL, PRR36, ZBTB7A, INAFM2, FHIP1B, PKN2, ZBTB44, PHF21A

Column: 41467_2021_21725_MOESM3_ESM.xlsx-STRT_2_i_seq_macaque_markers-gene
Caption: using Smart-seq2 technology. After clustering and cleaning steps (Supplementary Fig. 2a–d), these data included **1**  Supplementary Data 1
Genes (746): TIMP2, CYP3A5, POLR2F, PEX5L, KCNB2, TMOD1, CXXC4, LPAR3, HAPLN4, KCNJ6, CD55, ABTB3, BCHE, TSPYL1, RIMKLA, KCNN2, ANK3, LARP6, MRGPRX3, ESYT1, SMCHD1, NTRK2, DAAM1, GPX3, PHACTR1, LARGE1, UQCR10, TSPAN33, STEAP3, PREP, CALM3, DBNDD2, MAPK3, CRYBB2, RARRES2, MAP1LC3A, PRDX5, SYN2, PDHA1, SERPINI1, KIT, SYTL2, DGKH, ZBTB20, NDUFB5, EMP2, GPR26, GYG1, KLF5, CHGA, MMP2, PLS3, ARL8B, KBTBD11, HSPH1, LYZ, HTRA1, RAB3B, WFDC1, PAQR8, L1CAM, FGF1, S100A4, C2CD2, HSD17B13, TRPA1, BCL11A, AQP1, ELP1, ZEB2, SLC24A2, SLC1A4, FRMPD1, TM6SF1, RAB3A, TMEM229B, AGPAT3, AP1S2, HACD3, MGST3, NECTIN3, MT-ND4L, GPC3, CHRNA3, TCEAL7, COX7A1, IFI27, GNAQ, TMEM273, FUCA1, DGKI, PTGDR, SELENOW, TMX4, PCDH7, CADM1, LRRFIP1, HEBP2, CD81, GBP1, BID, CAMK2G, KCNK1, TSC22D3, VAT1, MYH15, NCAM1, KIF5C, APLP1, SMYD2, TERF2IP, CAMK1D, PLEKHB2, BAALC, COX5A, MAD2L2, SLC66A3, RTN3, ATP1B1, PTPRT, SLC9A2, HS3ST2, SCG5, SV2A, GRM3, CELF4, CALB1, NEBL, GNAL, COX5B, CAMK2D, LITAF, DYNLL1, CPNE3, SYNGR4, IRAK3, CALM2, AKAP12, FHL2, CD44, PTPDC1, CPE, IFI6, GSTO1, HTR3A, MYH10, CYGB, ZCCHC12, CNTNAP5, GAP43, CTXN2, XPO6, UNC13C, GAREM1, CKMT1B, SLC39A4, ARL4C, CBLB, ADIRF, NPTXR, LRPPRC, ZNF521, IDS, GPRASP2, NAP1L5, MT-CO3, SLC60A1, MYCBP2, PLCD4, AP1G2, CNTNAP2, EZR, OCRL, SSX2IP, RAB31, GSN, CNNM1, QDPR, EPS15, CYSTM1, MAGED1, EXOC1L, GOLM1, HOXB7, NRN1, ACLY, MCTP1, NRSN1, GRB10, MT3, TTC3, ATP1A1, TAGLN3, GPRASP1, SCRG1, PKIB, SPOCK1, ABLIM1, TPBGL, PLS1, NSG1, KCNQ3, RGS7BP, GOLGB1, FSTL5, VSTM2A, SCAMP5, UGP2, DYNC1I1, UNC5D, SERTM1, TMEM117, ST8SIA1, SEMA5A, CDH13, SNCA, PLCB3, MT-CO1, OLFM1, FAM241B, MKX, IQSEC2, SMIM3, NIPA1, JAK1, FGF12, S100B, SARAF, UFSP1, STMN3, KCNA3, ZFAND5, NHERF1, SNAP91, KLK8, KCNK18, RHOB, TRPC3, CA10, CSRP2, PITPNC1, DPYS, TUB, FGFR1, MDGA1, SQLE, TMEM255A, HHATL, IFIT1B, CPLX2, PJA2, UTRN, SLC8A1, SYT4, SHH, ATP5F1A, PRKCB, SNCG, MT-ATP6, ATRNL1, SLC7A14, B4GAT1, TAFA1, PDE6D, S100A6, C11orf87, UQCRH, CNTN1, TANC1, P2RY12, ADCY2, TBX3, SKOR2, TP53I11, VOPP1, CD160, PITHD1, RAB3D, ATP5ME, STXBP1, NECAB1, TMEM45B, CAMK2B, AKAP6, OAT, CALCB, S1PR1, PTPRM, MT-ND4, SCN1A, ADCY7, MT-CYB, TAGLN2, IGFL4, RNF11, ETV1, ELMOD1, NCDN, TLE4, KIFAP3, DIRAS2, DGKA, CLTC, CHP2, FLRT3, MRPL35, PTCHD1, CXCL14, SCN3B, ATP6V0E2, GFRA1, BICD2, EPHA5, KCNAB1, TMEM255B, MPPED2, BSCL2, BCAS1, MAP7D2, TMSB10, RPS6KA2, GALNT14, MIEN1, PTPRS, GFRA2, TMEM35A, CST3, CKB, EBF1, CHL1, ATP2B2, NTNG1, IFIT3, KCND3, CCN3, KCNJ3, MAN1A2, RAMP3, HDAC4, OAZ1, ATP5F1B, PAK1, YWHAQ, SV2B, CLSTN2, GPX2, POLE4, KCNA1, GSE1, BLTP1, DNAJA4, EDIL3, PREPL, CYB561, INA, ATP5MC1, ATP5MF-PTCD1, AHNAK, GOT1, SCD5, ELOVL5, RGS4, LGI1, SLC10A2, NSG2, CYC1, ELMO1, TUBA1A, STK32A, REXO2, GPR35, HPCAL1, BOLA3, TSHZ2, ARPC1B, P2RY14, CAMK2A, CDKN1A, PLCXD3, FAIM2, NIPAL3, ANO5, LAMP2, KCNS3, SMIM28, EDN3, PPEF1, ACOT13, PDZD2, BASP1, MT-ND1, LXN, TMEM176A, KLK7, MACROD2, LGMN, NEFL, TM9SF2, PGRMC1, DCLK1, ITGA7, EPS8, DOCK5, LGALS3, ESRRG, LIFR, SCG3, GPM6B, TSPAN2, NMB, ASIC3, TMEM59L, CCKBR, PIEZO2, CPEB4, ISG15, GAL, PIN1, GGH, SYNPR, S100A16, MAP4, TMTC1, NPTX1, THY1, PCYOX1, REEP1, CPNE6, KCNV1, CBLN2, MT-CO2, NFIA, AMPH, ENC1, RAB11FIP4, FNDC5, GNAZ, FXYD6, TRHR, SCG2, CORO2B, WIPF3, PCSK1, LYNX1, MAP1B, TRPV1, GNAS, HSPB6, DNAJC13, CYFIP2, SYT2, EIF5, RGS10, C14orf132, HMGCS1, PPM1J, SCGN, FXYD7, DPP6, NEGR1, NDUFB2, IL31RA, ANXA8L1, SEPTIN5, PCNA, NEFM, PTPRN2, PRDX2, KCNMB2, EMP1, HEG1, ANXA2, FGF13, PRNP, PVALB, WDR77, PKM, EPDR1, ZNF385D, NAA38, DPP10, VSNL1, AKR1B10, MTURN, ARL6IP4, SST, MT-ND3, VEGFB, PSD3, ATP2B4, CHRNA7, LPCAT1, LDB2, DBI, HSPB1, OST4, DUSP26, TBC1D16, TPD52, RASGRP1, SEL1L3, HBA2, RPRM, ASRGL1, WDR83OS, AHNAK2, PCP4, LRRC4C, PFKFB3, MPZL2, ADCYAP1, IGSF21, RNF213, ARMH4, KLHL2, KCTD16, C1orf21, SULF2, S100A10, MT1E, MT-ND5, PCBD1, TSPYL4, DIABLO, PAPPA, SNAP25, MCAM, WASHC5, ZMYND8, PDE1C, NGFR, TMEM163, SLC22A17, CALML4, DNAJC6, TMEM130, CCK, IFT57, TLN2, CHCHD10, ZNF827, CHP1, APC, LHFPL6, DRGX, NCOA2, SPP1, ATP6V1C2, RNF112, SEPTIN4, TPPP3, FAT3, MT1X, TMEM233, ANK1, RBP4, FHIP2A, GET1, GRIK1, CLU, FABP5, CXXC5, RAD51C, DCTN3, ASIC1, CPLX1, POU4F3, RIMS2, SCN11A, SELENOM, SLC29A4, DNER, TLCD4, TCAF1, PRDX1, RAMP1, OSMR, WDR47, CD24, SMARCA1, ATP8A1, CDR2L, VAT1L, GFRA3, CDH2, NAP1L3, ALCAM, SEPTIN3, RYR2, OSBPL1A, P2RY1, RTN4, HRH1, BEX3, NRP2, COXFA4, B2M, ANKRD29, DMAC1, FRZB, SORCS1, RPH3A, PET100, OSBPL8, DDX3X, TENM1, FILIP1, TMBIM1, PCDH9, STEAP2, MAP9, CCDC3, TMEM59, FSTL4, CD47, ENTPD3, CYB5R1, TAC1, NAPB, STAC, NDRG4, GNA14, SLC2A13, TMEM151B, AMOTL1, UQCC2, POU4F1, FRY, UBL5, EHD3, SUSD4, CANX, NGLY1, TMEM14A, EFNA5, RCAN2, SERINC5, CALCA, RAB15, KCNIP4, CDH9, MDH1, MYT1L, GTF3A, KCTD8, PRKAR2B, FABP3, NCS1, CFL2, FGF2, PYGB, PENK, ASAP1, AKR1C1, TXN, NEK7, PLCB4, AK1, LAMTOR5, TRIM2, ATP8A2, PNMA2, HSP90AB1, ALDOC, GSTK1, SLC25A5, DPYSL3, MSANTD3-TMEFF1, FKBP1B, SHISAL1, ONECUT2, LCP1, RBMS3, SYT6, MARCHF6, CCDC102A, CNTN2, TMEM176B, VAMP1, ATP9A, CRMP1, LSAMP, VAMP3, LAPTM4B, CKMT2, ANXA1, BCAT1, CALM1, CAPN5, SLC9A9, MMD, MAGED2, PGM1, RIPOR2, SCN4B, ADAM11, GNAO1, P2RX3, SV2C, ASPH, ZEB1, OAS1, EIF1B, NOS1, GSTM3, NTM, NUPR1, GMFB, MAP2, SLC16A6, G3BP2, NTRK1, NEFH, PHACTR2, ATP6AP2, TPM1, TACR1, ENO2, CAMK4, TMEM196, THRA, MSMO1, GNG3, ACAT2, SYT16, PAFAH1B3, ELAVL2, NELL1, MT2A, FDFT1, SLC17A6, MAP3K5, ENAH, CPNE4, PITPNM2, WARS1, MT-ND2, TMSB4X, EID1, TRPM8, PPP1CB, HPRT1, NPTN, NFIB, CDC50A, COX8A

Column: 41467_2021_21725_MOESM4_ESM.xlsx-Smart_Seq2_macaque_markers-gene
Caption: A second dataset was prepared from five female macaques using Smart-seq**2**  Supplementary Data 2
Genes (1689): NPFFR2, NPTX1, NRN1, VAT1L, RAB3D, NELL2, GYG1, TMEM176A, NCAPG, OSBPL1A, PDP1, PFKM, DLG2, POGLUT1, CKMT1A, DRGX, FSTL4, ALCAM, EGFL6, TSPAN7, GPX3, ATP6V1C2, CYGB, SSRP1, GSTM5, LPL, BAIAP2L1, GUK1, STN1, CYCS, LGMN, ATP1A2, NRXN3, PAIP2B, TPD52, PCSK1N, IL31RA, RAD51C, CD24, APBB2, IFT57, TPPP, DYNC1I1, DBNDD1, PNKD, ITPRID2, CTSB, RSPO2, FAM171B, HIF1A, SORL1, ATP6V0D1, WARS1, HSPB6, CREG2, WDR1, DSTN, PFKFB3, NCOA7, TSC22D3, LAMA4, WLS, PVALB, PTCHD1, TXN, PPP1R2B, TLCD4, DNAJC17, LUC7L3, HEXB, GRM7, RAP1GDS1, TRHR, FABP3, POLR2C, GFRA2, CAPZA2, ZBTB38, PBX3, PTCD3, GABRA2, TUBB3, SOCS2, TMEM273, SFT2D2, ARHGEF17, SLC66A3, NEFL, OXCT1, IVNS1ABP, NLGN4X, CNTN2, INPP4A, PGM2, NDRG4, CCDC3, LRPPRC, GSE1, SLIT1, MTMR6, TCAF1, IQSEC2, ASTN1, ANXA3, NAA20, PLXNC1, SCN9A, KCNN2, MAP1LC3A, NAA35, OSBPL8, FAR2, CCDC136, DGKH, PTMS, SHOC2, ENTPD6, PPP2R2B, OMG, SHISA6, CA10, KCNIP2, GOT1, SFXN1, ESRRG, ADGRG3, TUBB6, TMEM59L, UFSP1, PITPNC1, GPM6B, DPYSL3, RASGEF1B, TM7SF3, NDUFA10, ERRFI1, DKK3, HEG1, SV2C, DSG2, SNN, CAV1, NRP1, PACRGL, UBA1, SVIP, PTPRM, TYW1, SCN4B, ZFAND5, GCHFR, SYNPR, IP6K1, MYADM, SYT2, AGPAT3, TIMM21, SCN3A, PCOLCE2, ELMOD1, GPRASP1, MAPRE3, BCAS1, SCN3B, LPAR3, CNR1, PRKCB, IQSEC1, ZNF142, ISL1, GFM1, NMB, FGF9, LRATD1, AOX1, THBS2, KLHDC8A, SPHKAP, SYT16, NBAS, SPINT2, SHTN1, PDE2A, TMOD1, XPR1, PCDH18, MASP1, RASSF4, CHN1, AMD1, NEK7, OXA1L, MEMO1, REPS2, DNASE2, GRK3, ARHGAP18, MT-ND1, MAST4, EFNA5, DUSP23, ADIRF, LXN, MOXD1, GRIA1, PSAT1, LARP6, NCS1, TSPAN33, MAP1B, UBL7, XPO4, DACH1, TAGLN3, CXCR4, CD55, PRKAR2B, FAM47E-STBD1, GAP43, SNCB, PRKAG2, NPTXR, NUPR1, HIKESHI, EHMT2, CNTNAP2, BCAP31, SCN7A, RGS9, HSDL2, S100A10, NEFH, MAGEH1, UBE2J1, CAPZB, TBC1D1, TM9SF2, SLC5A12, TRIM16, SERINC2, KLHL1, CAMTA1, DDX19A, RTBDN, ANXA5, PTPRS, POU4F1, TMEM233, GATB, UBC, KCNA1, MGLL, NDFIP2, HRH1, PRMT2, KCNAB1, NECAB2, SLC38A2, TUBB4B, CHST15, TMEM72, PPA1, SLIT2, MT-ND4L, QDPR, RXFP1, FXYD6, CACNA2D3, KANSL3, CKMT1B, ZNF473, MAP2, GABBR2, ATL3, DIPK1A, PLP1, SERPING1, STRBP, SGK1, CD81, CD59, PPP2R5B, SAP30L, ZDHHC23, CCDC152, EDNRA, OLFM1, KIAA0930, ARHGAP22, STEAP3, MAPRE2, TMBIM1, GFRA1, VXN, HSP90AA1, PAPPA, RNF213, TMEM176B, CXADR, TUBA4A, PDLIM7, CD164, TM6SF1, NSG2, CHRNB3, ESR1, SEMA3E, ELMO1, NPTN, CBFB, LRFN5, CACNA1E, P2RX3, CST3, NR3C1, ATP1B1, CBLN2, SLC17A6, PHIP, PAFAH1B3, KLHL5, UGP2, NHERF1, AKR1A1, MT-ND6, GNAQ, STARD7, PEG10, NCOA4, ZDHHC22, TRPV1, LANCL3, AKR1C1, TUSC3, SMIM3, PRKCG, AVIL, NSG1, HEXIM1, ARHGAP20, PLS3, PAM, MAMLD1, S1PR3, WNT5A, HS6ST1, SH2D4B, CDC37L1, H2AC6, MAN1A2, AR, ATP2C1, AK8, BAG3, UNC5D, SYNC, KIF3C, PDE6D, PDE1C, LGI1, NECAB1, UBASH3B, NTNG1, F13A1, SLITRK2, NDP, DPP10, APBA1, DNAI3, ACSL6, PDCD4, PDLIM2, CALCB, ABLIM1, RASL11B, PAQR5, ATP2B4, UGT3A2, PLXND1, MSANTD3-TMEFF1, CAV2, GGH, CAMK4, KCNQ5, STX12, TMEM45B, CDK5, HNRNPDL, PCDH7, ESYT1, UBE2Z, PARM1, CDR2L, THSD7A, IFNGR1, TIPE3, FAXC, PROKR2, PLXNA2, LRRC59, FGF13, RAB3IP, ISOC1, REEP5, HEATR5A, OGDHL, MEST, TMEM59, CHRM2, NKAIN2, TAFA3, TIGAR, SPTAN1, SNX10, MRPL51, CNIH1, HPRT1, CSMD1, MRGPRX3, IL13RA1, GDE1, NDUFS2, HS3ST5, ARL6IP1, MLIP, GPM6A, TTL, C8orf34, SLC11A2, POLR1E, TERF2IP, SLC18A2, SNX3, FAM107B, STK38L, HOXD1, PPP1R3D, CPLX2, PRKCE, SLC25A5, MPZL3, LAMP2, TMEM178A, MEAK7, SEC31B, PHACTR1, PRCP, RGS17, SPARC, TAF9, TIMP4, RASGRP1, TTC39B, AIM2, VWF, PTPDC1, MAGED2, BTBD3, NUP93, FAT3, MTURN, SCN11A, SLC4A7, PHKA1, KCNMB2, MRGPRX4, RHOB, NAP1L3, ATP2B2, LGI3, LUZP1, LHFPL3, LANCL1, SERTM1, STEAP2, GYG2, PINK1, NSDHL, PCED1A, HDAC9, CD160, MAD2L2, S100A4, HSD17B13, GPR158, YIPF3, EPB41L1, S1PR1, GRIA2, CAMK1D, DNAH7, PDZD8, GAS6, CS, CHRNA3, LHFPL6, PKIB, STMN2, ITM2C, UNC13C, WASL, ALDOC, CCP110, CALCA, AKR1B10, MTHFD1L, ASIC1, MFNG, HPCA, ZNF536, KCNV1, KIFAP3, NIPAL3, PRPF8, DOCK5, SEC23A, CCDC92, CDK17, SEC16A, USP13, SKOR2, PDE4C, CSRNP3, GPR26, CDC25B, KLF5, PEX5L, OTUB1, EDN3, ADGRG1, TSPAN8, BLTP1, CHRNA9, TMTC1, SNCG, HSPB1, GOLM1, ADGRD1, HAPLN4, ITGA7, FSTL5, FRMPD1, FILIP1L, TMPPE, ZNF512B, GABRB3, RPS6KA3, MX1, WNT8B, KCNK2, CAPRIN2, AKTIP, SOX13, CCDC102A, CNTN4, MSN, YARS1, NEGR1, CMPK2, CMPK1, C11orf87, FAIM2, BSCL2, DIRAS1, RAPGEF4, TIGIT, LGALS3, VPS53, TUBA1A, ZBTB4, TRAPPC10, MYO18A, ELAVL2, BCHE, EEIG2, AKR7L, UBE2QL1, ATP5F1A, STXBP5, ALDOA, CAMK2D, PCBP3, PTPRU, ST8SIA6, NRCAM, PKN1, MTUS1, TAFA4, PPM1K, APOD, TTC9, DDHD1, CALM3, TUB, NIPSNAP1, P2RY14, SYNM, CD151, AP1S2, MANEAL, DIRAS2, ADCY8, FDFT1, ETV1, PTGDR, ZRSR2, PRPH, PLEKHD1, MAN1C1, NME7, MAOA, ARG2, ANKS1B, ATP11A, ANK1, PRDX1, SERPINE2, CDS2, DNM3, PXK, PRKACB, SLC6A17, SLC16A6, BRD7, KCNA2, MYO1E, FGF12, SLC24A4, DHCR7, SERINC3, PTAFR, SLC12A2, ELOVL5, RETSAT, RPH3A, STS, CYC1, FNBP1L, CEACAM1, PKM, PYURF, ENTPD3, SLC35F2, MINDY3, ENTREP3, EMP1, FAM174A, SCN8A, AMOTL1, MT-ND2, PCMT1, STMN1, TP53I11, KCTD16, RGMB, PPP1CC, LRRC49, DRAXIN, NDRG2, TCEAL6, ALDH2, CBX7, MDH1, TENM1, SLC44A2, APC, MT-ND4, TMEM255B, DUSP26, TLE4, KCNIP4, ACAT2, UQCRC1, DNER, IGFL4, EPB41L3, FGF1, GRB10, SOX5, F2RL2, EDIL3, PMP22, HPCAL4, AMY2A, FBXW10, IDH1, PITHD1, PPM1E, MT-ATP6, CLU, FUCA1, GSTA1, USP12, FKBP1B, INTS10, DCLK1, CYSLTR2, CDK16, ANXA4, RACGAP1, PRKCD, OSMR, NCAM1, ATP5PB, NCOA2, CXXC5, MAGED1, TP53I3, PHACTR2, TMX1, GABRG3, HOXB9, CKB, GRIA3, CFL2, GRAMD1C, OXR1, TANC1, ALOX5, ZBTB18, ISL2, DIABLO, AMPH, ACADVL, NDUFA5, DAZAP2, SLC17A7, FASTKD2, EXTL3, TRNT1, KIT, TOMM5, LGALS3BP, FSIP1, MSMO1, VAMP1, CADPS, CTNNBL1, EPS8, C1orf21, PREP, GSTP1, C14orf132, ITM2B, NEFM, TMEM132B, CDH20, MMP2, ELOVL7, XYLT2, FAM169A, EXOC3, PLTP, SQLE, SCGN, P2RX5, COTL1, ACTR3, RIPOR2, FAH, IDH3B, HTR3A, CTNNA1, DENND6B, RTCB, AMIGO1, SLC8A1, SERINC5, NFIB, FRMPD4, SLC25A4, LRRC7, BEX3, SLC29A1, LRRN1, BAALC, ACSL1, NOS1, TPPP3, PATJ, SLC25A3, ARL8B, SMYD2, SEPTIN9, IDO1, PRDM8, FABP5, GPC1, PTPRG, NGFR, MPZL2, ATP6V1G1, VWA5A, B3GAT2, CDH9, JAK1, HTR3B, MTMR2, DUSP3, HMGB3, CANX, MTOR, TMEFF2, MTCH2, CSDC2, TACR1, PIRT, RBMS3, CHD3, ADCYAP1, SFRP1, KCNC2, SYT7, FNDC5, CD47, SPACA9, CEP112, ARFGEF3, PDLIM1, RCAN2, PTPRO, ZPLD1, GNG3, COPS5, TBX3, LRCH3, GLRX, MSTO1, FADS1, ZCCHC12, PTPRR, TMEM229B, GLUL, FADS3, PISD, ANGPTL7, ASPH, SPTBN1, VAMP4, RYR3, UQCRH, RBM22, ETFA, NECTIN1, TAFA1, APMAP, HIPK1, DPP6, TUBB, HEBP2, TPP2, USP11, BNIP3L, ETV5, SYTL2, OPCML, TMED3, RPRD1A, TSPYL4, CNTN1, GPCPD1, RAVER2, ASPNAT, EML4, PTPRT, GNA13, LPO, NPR2, MIEN1, PLCD4, CASZ1, ADGRG2, GDPD5, XBP1, KIRREL3, MMD, CNST, ARPP19, CNTNAP5, MGAT4A, NRP2, EPRS1, ANOS1, TAGLN2, CORO2A, ENC1, BCL2L13, SCN1B, TTN, LNX1, LYNX1, HTRA1, TSFM, SPIN2A, MT1X, TIMP2, ARL4C, ENG, AHNAK2, GSTK1, MRGPRD, THNSL1, FKTN, TSPAN2, CHP1, PYGB, SLC38A4, TP53INP2, KIF5C, GABRQ, SMAP1, ITSN1, TRPM2, ZNF521, TIMM23, GRIK1, BCL11A, CDKN2B, LITAF, OSBPL6, ENDOD1, ARPC1B, ZEB1, GPR35, KCNAB2, CLSTN2, BMPR1B, SEMA6D, KCNH5, SLC24A3, RND3, RGS7, NSUN7, PLD3, PCDH9, ACO2, PHKB, TECR, SBSPON, SMAD9, NELL1, PEPD, ANO4, NTRK1, MED8, SLC10A2, LCORL, SCUBE2, ST8SIA1, NECAP1, SIRT5, MTMR9, THAP2, WDR83, ACOT1, DCTD, CAMK2G, CERS4, TECPR1, NCALD, GABARAPL2, MT-ND5, SORBS1, CAT, EML1, PAQR8, CADM1, THEM4, TRAF3IP2, SUSD4, GSTM2, RYR2, PSD3, EMP2, RET, FRZB, GOT2, EIF6, RALYL, TAFA2, PCNA, SEL1L3, MYH9, CAMK2B, DOK4, TSPAN11, TMEM14A, BICD2, MYO9A, CCNDBP1, ARMH4, PIK3IP1, NQO2, CRACD, ANKRD29, SELENOI, FAM76A, PGM1, KIDINS220, DGKA, GTF2I, OLFML3, TMEM130, PNMA2, NCAM2, WDR77, CADM2, TOX2, RNF157, DDX17, MDGA1, TMEM163, PLEKHB1, EPS15, CYP2S1, CDC5L, PNOC, BNC2, HSPA12A, GALNT18, HACD3, RDH12, NACAD, SORCS1, COL4A2, SMIM28, RGS7BP, ZDHHC2, ANXA1, BRAP, NDRG3, ZNF827, PENK, CDH11, SMYD3, PAAF1, TUBA4B, RBP4, DNAJC30, FBXO32, RFK, CPLX1, IRF2BP2, MIB1, CHGA, RAI14, L1CAM, LGALS8, RAB6B, SLC38A1, SH3D19, NACC2, MAPK8IP1, CALM1, MYH10, FGF14, SIAE, SCAPER, STMN3, ANXA2, IFI6, SLC4A4, LDB2, CKM, ID4, GBE1, STK32A, DDOST, MGARP, FCRL6, GPRC5C, EIF4E3, MT-ND3, ZEB2, CACNG3, CPNE5, BRINP2, GOLGB1, DIRAS3, KCND3, KCTD8, ATP5MC3, TUFT1, EIF5A2, PRDM2, PLEKHM3, CCSER2, EMC3, LIFR, PCP4L1, RGMA, ISCU, CYSTM1, PPP1R1C, HS3ST2, RGS4, SYT9, KIF5B, B2M, KCNA6, KCNK18, UTRN, SEMA7A, PDHA1, CD200, SRD5A2, PLCG2, CNIH3, SH3BGRL3, TREX1, SPATA20, HADHB, KCNQ3, SPOCK3, EIF5, PIEZO2, PRKCA, ADAM23, GSTA3, MTMR4, FIBIN, SCN2A, SCN10A, HOPX, PTPRD, THY1, TNFRSF21, DGKB, TCP1, ATP5F1B, ZBTB20, NHSL2, AGRN, HMOX2, GRAMD1B, CLIP1, CDYL2, CDH18, BEST1, TMTC3, KCNF1, CAP2, GNA14, B3GNT4, RAB11FIP5, SCOC, MYO10, GTF3A, LSAMP, ELP1, PGRMC1, SPRY2, LIMS1, IGSF3, NCDN, HHATL, TMSB4X, PACSIN1, EZR, GNAZ, SPOCK2, TBC1D16, SLC24A2, GPRASP2, TSC22D1, PSAP, S100A6, TLN2, PPM1B, PRLR, CHAC1, UBE2E2, HSPB8, ABTB3, H2AZ1, ASRGL1, B3GNT2, LRRFIP1, SYT1, CHL1, KCNS3, EFHD1, PLS1, SLC7A14, GLG1, SLK, POU4F3, ANKS1A, KLK7, SELENOT, SCG3, SELENOP, SYNJ1, CSGALNACT1, CRMP1, PRNP, PFKP, CBR1, NDUFB4, CCN3, SLIT3, UBE2A, ENAH, SESN3, RAB3A, ANTXR2, ANO3, VAT1, SSX2IP, LUZP2, FAM32A, PPEF1, CDKN1A, FHIP2A, RANBP6, SEPTIN4, MYO1B, TSHZ2, NSMCE3, NUAK1, SLC60A1, GPBP1L1, DNAJA4, LARGE1, MT-CYB, KCNJ6, PEMT, SQSTM1, NAAA, POLR2I, PCSK1, SYN2, BASP1, ESRP1, NECTIN3, CHMP2B, FLRT3, AKAP13, TRPA1, JPH3, NAPB, HNRNPH2, BTG3, TMEM151B, UBB, TBC1D19, CNNM1, SV2B, PDE4B, CSRP1, TLE1, IRAK3, POPDC3, CAP1, NDUFB5, PPM1J, P2RY12, GNAI1, HIP1, ADAM19, ADCY7, TMEM35A, CALM2, MRPS7, PCSK2, KCNC4, KCNB1, MYO1A, STON2, SLC29A4, TCEAL7, ACTA1, SULF2, ABHD3, CRLF3, NMNAT2, P4HA2, LNPEP, TAC1, SERPINI1, LMOD3, MAP1LC3B, HDC, NEURL1, GZF1, HS3ST4, JKAMP, ABCA4, SARM1, VSNL1, VOPP1, POLR2K, TMEM132E, CCK, SRRM2, HAGHL, COX5A, BEX4, TUNAR, NFIC, SLC22A17, SCG2, TACC2, IGSF21, STT3B, GRM3, KALRN, PPP3CA, ADIPOR1, LRRC4C, SNAP25, CYB5R1, FILIP1, NPY1R, SPOCK1, TMEM167A, RCBTB1, DAPK1, LRFN2, SLITRK4, WDR20, RASD1, EIF3F, EXOC1L, KBTBD11, TUBB2A, TNS1, KLF7, PCNX2, MED31, SLC2A5, ITGA9, PGR, RIMS2, MT-CO3, TOMM20, NPNT, CCKAR, PKIA, PDE11A, LRRC57, TDRD6, CPE, ATP1A3, SVIL, P2RY1, LYST, LAPTM4A, ARL6IP4, REEP1, DRC9, PPARGC1B, BEX1, MRPL41, TSPAN14, HSPA1A, PRAF2, KCNT1, VDAC2, CALB1, OSBPL3, FXYD7, PCP4, PLCXD3, CDH3, PPP1R12B, SEPTIN5, KCNJ3, SLC2A13, SCD5, CHN2, YWHAG, SH3BP5, EPDR1, MAOB, LRP10, PRRT2, ADM, PPP1CB, KDELR2, SGSM1, PLXNA4, POLQ, IL1RAP, RNF8, DYNLL1, SATB1, SERPINF1, PDE1A, PLXNA3, SIPA1L1, EIF1B, LPGAT1, CBLB, SPP1, HBA2, GRIA4, S100B, ATP2B1, SMAP2, DCTN2, GAL, CARHSP1, GABRA3, SV2A, MXRA7, RAB5IF, RHOT1, GPC3, GHITM, NOL4L, GALNT13, CEND1, NTRK2, RAB3C, ST3GAL6, RASSF5, OSBPL9, NFASC, PTPRN2, PLPP1, FSTL1, SSBP3, NDUFS1, ACTB, EPHA5, NFS1, SLC16A2, HSDL1, PEA15, ELOVL4, TNKS, PIK3R1, COMMD5, AQP1, SH3GL2, MAP1A, ATP6V1G2, PTGIR, DENND5A, ATP6AP1, GRM4, GAREM1, HOOK1, RIMKLA, CIRBP, INSC, DGKI, ATP8A2, GSKIP, STARD4, CELF6, RPS6KA2, RUNX1, RAB11FIP4, PITPNM2, VWA3A, CRBN, SST, CORO1C, PPT1, NAE1, MCAM, TMEM255A, ADD2, S100A16, NUP133, THSD4, PIGO, DNAJC13, WASHC5, NEDD4L, CAPN2, FAM3B, KLHL2, CCDC141, ADRA1B, GPX2, ENO2, MDFIC2, ST6GAL1, ATP1A1, AK5, GPR155, RAB31, BZW1, ST8SIA5, FOXP2, FAM241B, MCTP1, NUDCD3, MAP7D2, SLC9A2, PLEKHA5, MAPK1, KCNK1, DAAM1, CDH13, SCARB2, NEBL, PCBD1, PRUNE2, LDB3, PHYHIPL, DBI, TPM1, LMCD1, ANO5, ATP8A1, GNAO1, SPHK1, NRSN1, PRDX5, TRPM8, PAK1, SYT17, RHOA, GORASP1, YPEL5, CALY, CAMKK1, CAPZA1, FHL1, OLFM3, SCN1A, TMEM117, CTNNB1, ERICH3, PLXDC2, ISCA1, ONECUT2, TUBB2B, COL9A2, ABI2, APLP1, FHL2, ZMYND8, CHP2, LCP1, GSTZ1, XKR4, KLK8, LAPTM4B, AP1G2, SYNDIG1L, PSMD11, SYT6, MT-CO2, BCAT1, GABBR1, KANK1, CKMT2, RAB3B, FARS2, C1S, AKR1B15, ATP5F1C, RSF1, FASN, FGFR1, SRGAP1, PCLO, RPRM, ME3, ANXA8L1, SUN1, EHD3, DRC11, PHF24, SACS, ATPAF1, ZFYVE16, GCNT4, FYB2, SRP9, BIVM, PAQR9, GFRA3, CDK14, RBFOX2, POU4F2, PERP, ASAP1, B3GALT5, GSN, SCG5, GPT2, NRIP3, MGAT5, RAB37, ADAM11, CYB561, BEND6, CUL2, SH3BGRL2, YWHAQ, SUCLG1, PLK2, MINDY2, KCNH6, CLSTN1, B4GAT1, CD44, REXO2, NSF, SUSD2, GBA2, CLCN5, AHNAK, TM2D2, CPNE6, UQCC1, TRARG1, RAMP3, CNTNAP1, NRSN2, UBE2D3, SELENOW, DSP, RPL41, CCKBR, TMEM63C, NFIA, AK4, SLC3A1, CORO2B, ERMP1, WFDC1, ADCY2, CPNE4, KCND1, ADAM22, COXFA4, PLD5, MAPK3, STAC, GPX1, USP35, CHPT1, GNAS, SULT4A1, SEPTIN11, STK24, PRDX6, CLPP, RDH11, CDH8, TBPL1, OPRM1, MT-CO1, SHH, NTM, PDLIM4, HPCAL1, GPR149, B4GALT1, THRA, CPNE9, TPCN1, NRG1, SWAP70, ANKRD28, PLCB3, MRGPRX1, PTK7, GNG2, CMTM7, LZTR1, SNAPC5, TRPC3, CHRNA7, ARL6IP5, ARHGDIG, RCAN1, CELF4, FERMT2, ACTG1, SLC7A7, ZNF483, SEMA5A, PCDH19, FEZ1, MEF2C, RAB15, BRINP1, SYBU, CAPN5, NEO1, MYO5A
